Paper: PMC5342387
Source: Rummagene, which extracts columns of genes from supplementary tables. Genes are given as human symbols even where the study used another organism, and not in the table's order.

Column: oncotarget-07-54867-s009.xlsx-Sup_Table_S9-Sup_Table_S9_Subset_of_our_49_cell_surface_genes_previously_associated_with_EAC_in_multi-gene_studies
Caption: SPARC which showed increased EAC expression, relative to BE, in multiple studies (summarized in **Supplementary Table S9**)
Genes (17): AQP9, CDH11, CLDN3, CXCL10, FAP, FCER1G, HLA-DRA, ICAM1, IFI30, LY6E, PDGFRB, PLAU, PTGS2, SPARC, SULF1, TGM2, TNFRSF12A
